Paper: PMC6329755
Source: Rummagene, which extracts columns of genes from supplementary tables. Genes are given as human symbols even where the study used another organism, and not in the table's order.

Column: 41467_2018_8150_MOESM6_ESM.xlsx-Sheet1-Gene
Caption: that would not be able to translate to any functional protein products (Supplementary Data **4**)  Supplementary Data 4
Genes (5): BCL2A1, BCL2L2, BCL2L1, MCL1, BCL2

Column: 41467_2018_8150_MOESM6_ESM.xlsx-Sheet1-Product_annotation
Caption: that would not be able to translate to any functional protein products (Supplementary Data **4**)  Supplementary Data 4
Genes (4): MCL1, BCL2A1, BCL2L2, BCL2

Column: 41467_2018_8150_MOESM4_ESM.xlsx-Sheet1-Gene_Symbol; 41467_2018_8150_MOESM3_ESM.xlsx-LibrarySequences-CELLECTA_Custom_shRNA_Library
Caption: cells in the absence or presence of the SF3b-targeting splicing modulator E7107, a pladienolide derivative17,18,**2**  Supplementary Data 2
Genes (838): CHD1, BAP1, ING5, IL17A, CBX6, PKN2, MAP2K4, PHF6, NFATC1, KDM5C, CDK1, PHIP, DPF3, RAB11FIP3, HLTF, RBL1, CCNG2, UTY, HSPA1L, RAD23B, MDM4, DNASE2B, KMT2A, ERCC1, KDM5B, PML, INTS12, TGM2, AURKB, DOCK1, TNFSF10, AKT2, LBR, SCML4, IFNA5, PHF20, PHF21B, BAG5, PTGS2, RIPK2, BAG1, BNIP3L, PCGF1, HR, PRDM12, RSF1, TRIM33, FOSL1, PRDM6, IGF1R, DNASE2, PRDM2, BIRC7, FXR2, EPC2, PRDM10, MYB, TNFRSF10A, CDC34, XRCC5, STAT3, BAG6, DDX41, PRRG1, FBLN1, BABAM2, MAPK8, ASXL2, KAT5, KMT2B, DNASE1, ERBB2, RPH3A, HDGFL3, CHD5, NSD1, CASP8, NME3, IKBKG, BRPF3, CDKN2C, CREBBP, RBBP5, P2RX1, PRKCE, SCMH1, SPHK2, DPY30, CCNB1, PCGF5, HDAC2, CDC42, DNMT1, IFNA7, CHD9, RNF7, HDAC6, EIF2AK2, PTGS1, CSTL1, DNASE1L2, CUL4A, CASP3, DIDO1, BCL6, RELA, BCL3, BRWD3, IRF1, RBBP6, SP140, UBA1, CAB39L, PIK3CG, KDM5A, PYGO2, ATF6B, IFNA14, PRDM13, MPO, PADI4, ZCWPW2, TP53, EPC1, GPX1, SFMBT2, AIF1, E2F3, RAF1, SMARCA5, EHMT2, CAMKK2, PAK2, CUL2, CKS1B, SIRT5, TRAF3, NFKBIA, PHF14, MAP2K1, AKAP1, CHAF1A, SUPT16H, JDP2, RBX1, SGK3, CLOCK, KAT6B, SHPRH, GSK3B, FKBP1A, PRMT1, DFFA, MECOM, PAXIP1, TRAF5, WDR82, IFNA10, PHF5A, MAP3K7, TP73, ENDOG, CD38, TET1, NFKBIB, CEBPB, PHC1, TP63, NAP1L1, MAPK1, APP, BIRC6, SP140L, SETD7, HDAC8, ZGPAT, JMJD1C, MTA1, PHF21A, TAF1, TRIM66, NOS3, TRAF2, PAF1, BCL2A1, DFFB, HUS1, PADI3, MAP3K14, SETD4, HGF, MAP2K6, PRDM1, APEX1, PBRM1, AKT3, PADI6, RNF17, ING4, HMOX2, SETMAR, NCOA3, CBX3, CD40, JMJD7-PLA2G4B, G2E3, MPHOSPH8, ATAT1, CASP2, RAD51, E2F5, BOP1, KAT6A, IWS1, BAZ1A, CCNC, SETD6, CCNB2, NSD2, MYBL2, NFKB2, RPA3, PHF20L1, GPX4, ERCC3, HSF1, BTK, UBE2I, MSH6, TNFSF11, PPARGC1A, JMJD8, IFNA6, XRCC4, SOD1, MCL1, RAG2, MAP2K7, CCNG1, KDM4C, BAK1, CDKN2A, PRDM9, ELP3, CDKN2D, RNF217, CCNA2, BAZ1B, UHRF1, KDM4D, BRD10, ERCC5, MAPK12, SETD1B, KMT5A, TRADD, BRD3, PTPN13, BCL10, SIRT1, PARP2, PRKCB, MASP1, CECR2, F7, HIP1, STK17B, ASXL1, BRD2, SKP2, TCF19, CDC7, IFNA17, PRMT8, CAPN9, CD70, KMT2C, GTF2F1, ING1, NAP1L3, CDC25B, SFRP5, ASXL3, IGFBP2, MYBL1, DOT1L, ERBB4, PRDM8, MAPK10, SIRT4, JADE1, TDP2, CDC25C, TP53BP1, HSPA8, SMARCE1, KAT2B, SKP1, HDAC4, BAD, SOD2, MAD2L2, PIK3C2G, CGRRF1, FOS, PIK3CB, MBD2, MADD, CHD6, TCF20, PHF3, KDM4E, BNIP2, ATM, CHUK, MBTD1, GZMB, ARID4A, SMARCD1, FMR1, TET3, ANXA13, HELLS, GTF2H1, CDC25A, CBX8, NME5, PARP1, CUL5, BRD8, SIRT7, HSPBAP1, CDKN1A, CDK9, PROC, BIK, RIPK3, PTK2B, NSD3, BAZ2B, HDGFL1, ERBB3, SGK1, MAP4K5, CDK8, RAD17, GNPTG, ZCWPW1, SETD2, SP110, CDKN1C, MYC, INSR, ORC1, BBC3, CCNE2, BIRC2, NEDD8, H2AZ1, UHRF2, KANSL1, SMYD5, DNMT3L, PRKCA, ERCC2, DAXX, MORF4L1, MTF2, KDM6A, PHF2, JADE2, E2F6, MAP4K3, UBE2B, NTRK1, MLLT10, CD14, SCML2, SOCS3, RAI1, MBD5, STAT5A, GRB2, HDAC10, SUV39H1, CDKN2B, RPL30, KAT7, PHF8, HIF1AN, CUL4B, USP27X, SNCA, PPP1R15A, TDRD5, PCNA, SIRT6, UBE2A, TDRKH, CNR2, PRKCI, HSPA2, DUSP7, EZH1, DNAJB4, TGM3, TFDP1, MEN1, NME6, MBD3, BAG4, GADD45A, CHD4, CDC20, BCL2L1, AFF1, MAPK4, POR, MCM2, NCOR2, ETS1, AATF, BPTF, MAP3K15, FBXO17, MAPK14, PLD1, ATRX, PIK3CD, CRYAB, SIAH1, KDM2B, MBD4, C1R, TDRD9, DAPK3, HRK, CBX7, SMARCA1, KMT2E, SETDB1, MBD1, ATF7, KDM4A, HMOX1, PGLYRP2, CAPN6, SRCAP, HTATIP2, XIAP, CAV1, BAG3, PRMT3, L3MBTL1, TAF3, TNFAIP3, ABL1, TDRD7, USP51, UBR7, PRRG2, CASP1, CHEK1, CBX2, CDYL2, ATR, SUV39H2, CHD2, MEX3B, SMYD4, HSPD1, AGTR2, CDKN1B, CDK2, PRDM15, BAZ2A, MAD2L1, HAT1, ATF2, STAT5B, INSRR, RBL2, SIRT3, FOXO1, ASH2L, RIOX2, MCM3, PHF1, BRAF, KRAS, BRWD1, CREM, UBE2E1, TDRD10, HDAC11, PRKAA1, KMT5B, KDM2A, KDM3B, PAK1, TAF1L, DUSP6, L3MBTL4, PHC3, IFNA4, KDM5D, SETD1A, FKBP5, ASH1L, DNASE1L1, BNIP3, ZMYND8, CCND2, BCL11B, APAF1, JMJD6, CASP10, GULP1, PRKCQ, SND1, MCM6, CARM1, ING2, DDIT3, GSR, KDM6B, SGF29, INO80, SETD5, HDGFL2, UBE2O, MAP3K5, HDAC1, DNASE1L3, DPF2, TDRD1, CBX1, KDM1B, BCL7B, KMT2D, MCM5, SMARCA4, MAPK3, HSPB1, DAPK1, ATAD2B, CHD7, TNF, CBX4, IFNA16, TDRD12, BRCA1, STAT1, EP300, CREB1, ATAD2, SMARCA2, PCMT1, TRIM24, ATF3, GADD45B, CCND1, MAP3K3, BCL2L2, HDGF, PTPN6, GPAT4, RNF20, TGFB1, RARB, TDRD3, SIRT2, BRD1, PRMT2, DGKG, DPF1, PDCD6IP, DNMT3A, CHD8, RNF40, TNFRSF1B, RNF2, PRKCZ, EGFR, USP17L5, TGM1, RBBP4, MAP3K6, KMT5C, MAP4K1, PHF10, FAS, CDK5, MTA2, EP400, BCL2L11, PRDM16, NBN, CDY2A, PKN1, TNFRSF10B, IFNB1, SIN3A, PTEN, EXOG, RAD9A, PLK1, ELP4, BCL2L10, PSIP1, LITAF, NOS1, TDRD6, TCEA1, BIRC3, SFMBT1, AFF4, SATB1, CHEK2, TDG, RBBP7, PHF12, IGF1, NOS2, LETM2, PCGF2, PSMA1, ARID4B, UGT1A9, TFDP2, TRIM28, HIRA, PHF19, CASP5, DCC, AKT1, IFNA8, BRPF1, SP100, PHF13, EZH2, SIN3B, PRDM4, PRDM11, MAP3K1, LETM1, BAX, PHF7, E2F4, F9, KAT2A, TNFRSF11B, PHF23, PAX7, PIK3CA, PRMT5, RIPK1, CCNE1, CCNA1, POLR2B, L3MBTL2, CTNNB1, PRMT6, ANXA6, CHAF1B, FBXO44, EHMT1, IFNA1, PAWR, DIABLO, KDM8, ATF1, MTA3, NCOA1, IFNA13, FAF1, SCARB2, ACTL6B, DNMT3B, MAP4K2, SMARCC1, PKN3, AIF1L, CAPN1, CDK4, PRMT7, CAB39, STK3, MYD88, IFNA2, SETDB2, BMI1, SSRP1, PRKCD, DMAP1, PWWP2B, ZNF443, FKBP8, PTK2, PRKCH, CDK7, FADD, WDR5, DGKB, JUN, SMYD1, L3MBTL3, PCGF6, CUL1, UBE2Z, RELB, F10, CTSD, CASP14, CASP9, SMN1, SMYD3, CXXC1, ZMYND11, CBX5, CASP7, RAD50, SNX27, PADI2, TRAF6, RIOX1, KAT8, HSPA1A, HSP90AB1, CHD3, HDAC7, BRDT, PRF1, CFLAR, MCM7, FBXL19, CAMKK1, SGK2, NCOR1, EED, PDE1B, AIRE, F13A1, MAP2K3, PRDM7, FKBP2, IFNA21, HSPA5, RB1, SETD3, CCNF, GTF3C4, BFAR, PYGO1, BCL2, SOCS2, CASP4, RING1, SMARCC2, SMARCD3, HSP90B1, GZMH, MECP2, ATF6, DAPK2, JMJD4, HSPA1B, TRAIP, REL, CDK6, STK31, FOXK2, HDAC3, RHOA, KALRN, MRE11, BOK, TET2, KDM3A, MSL3, BRD7, SPHK1, CHD1L, XRCC1, TNFRSF11A, BRD9, CKS2, TRAF4, HCFC1, MAPK7, STK17A, IKBKB, YWHAZ, HSPA4, NAP1L2, HSPA9, KDM1A, PHF11, SUZ12, BARD1, PRDM14, KDM7A, CASP6, CCNH, JADE3, BRD4, FBXW9, HSP90AA1, PRDM5, USP22, MDM2, ATF4, PADI1, JARID2, PRKCG, ANXA5, FOXO3, CDYL, HDAC9, NFKB1, GTF2B, CDY1, UBE3A, GLYR1, PHC2, MLLT6, SMYD2, PRKAA2, ING3, KDM4B, MAPK9, CD27, SMNDC1, CBL, FOXM1, HDAC5, BNIP1, PHRF1
